Paper: PMC7304567
Source: Rummagene, which extracts columns of genes from supplementary tables. Genes are given as human symbols even where the study used another organism, and not in the table's order.

Column: pmed.1003149.s028.xlsx-Transcriptomic-Symbol
Caption: presented in S9–S14 Figs. The details of the LASSO selected features are summarized in **S7 Table**  The details of the LASSO (least absolute shrinkage and selection operator)–selected features of the omics layers in separate sheets (genetic, transcriptomic, exploratory proteomic, targeted proteomic, targeted Metabolomic, and untargeted metabolomic).(XLSX)  Click here for additional data file
Genes (81): SIGLEC1 ASB9 ARSJ OCLN PPP2R5B AMPD3 VANGL2 PLSCR1 DNAH11 TTLL2 SDHAF4 CCDC116 CCDC170 ME1 CLNK YY1AP1 PPP1R14A CNIH2 C20orf202 BCL2L15 UBE2D1 OVCH1 FCRLB E2F2 AFAP1 IFI27 DSG2 ZNF627 TBC1D16 CRB2 MYLIP SLC67A2 ELMOD2 OLFML1 KLHDC8B CILP2 IQCH OTOF UCP3 NUP210L MCEMP1 TP63 ACTRT3 EPB41L1 SFT2D1 ZNF350 DSP UPK3B ABCG1 ADAMTS5 PTPRS PMP22 TMEM70 SOCS3 FADS2 TRIM61 SKIL SOCS2 FBXO36 ABCA1 RAB3C NOC4L ARHGEF35 PLD4 NFKBIL1 PRSS35 TMEM232 SPTA1 FOLR3 NDRG2 FLT3 IRS2 COBL CIB3 NPRL3 BTG1 CPT1A ZNF471 FBXO39 DBF4B CLEC2L

Column: pmed.1003149.s028.xlsx-Exploratory_proteomic-Ensembl; pmed.1003149.s028.xlsx-Exploratory_proteomic-Symbol
Genes (20): DNAJC17 NOTCH2 TNFRSF8 TSKS GNAO1 GAB1 RSPO3 PGF CXCL3 ZSWIM5 PPP1R10 HHEX CXCL1 IGFBP2 CTNNAL1 IGFBP1 CXCL2 ZMAT3 SETD5 CCR2

Column: pmed.1003149.s028.xlsx-Targeted_Proteomic-Symbol; pmed.1003149.s028.xlsx-Targeted_Proteomic-Matched_Term
Genes (37): GUSB IL1RN RETN VCAN NID2 C1QTNF1 MEP1B ITGB2 CXCL8 NID1 HMOX1 LPL REG1A ENTPD5 RNASE3 IGFBP1 SPINK1 MARCO CTSD APLP1 TRRAP LCN2 QPCT FUT3 CDH2 BAG6 TSHB TNFRSF10A MMP3 PON3 FCRL1 SPON1 MET GRN CES1 FCN2 CDH5
